Paper: PMC4971756
Gene lists read by software from the paper's tables and supplementary files (Rummagene). Names were converted to human gene symbols, whatever the organism studied; row order is not kept.

Column: 12864_2016_2844_MOESM12_ESM.docx-0-Gene
Genes (5): CEP164, COL28A1, KRT3, LMBR1, P3H2
